Paper: PMC4959717
Source: Rummagene, which extracts columns of genes from supplementary tables. Genes are given as human symbols even where the study used another organism, and not in the table's order.

Column: pone.0159779.s017.docx-0-Genes
Caption: List of loci highlighted in this study, and their respective phenotypic associations reported in the GWAS catalogue [92].(DOCX)  Click here for additional data file
Genes (34): ETV3L, CCL28, LIN7A, SPESP1, C5orf34, FRMD6, ANXA2R, ZNHIT1, NNT, EHD4, NIM1K, CRACD, KNCN, MYMK, ZFR, PAIP1, COBL, PCSK6, B3GNT2, PARPBP, ZNF649, RAD18, SMIM14, GORAB, LRRC25, INTS14, ZBTB35, UNK, SMARCD3, RASL11A, FGD2, ZNF385D, CPED1, CAMK1G

Column: pone.0159779.s016.docx-0-Information_on_gene_associated_with_Imax
Caption: **S10 Table**  Putative Imax-associated genes.Genes associated with Imax were detected using a Bayesian approach implemented in the statistical program Sherlock [54]. The strength of the association between the genes and Imax is given by the overall log10 of Bayes factor (LBF).(DOCX)  Click here for additional data file
Genes (12): FGD2, ZNF385D, MYMK, LIN7A, B3GNT2, ZFR, RAD18, CAMK1G, SMIM14, ZNF649, PAIP1, GORAB

Column: pone.0159779.s015.docx-0-Gene
Caption: **S9 Table**  Genes whose transcription responses are associated with Imax at a FDR<0.2.(DOCX)  Click here for additional data file
Genes (16): PYCR3, KNCN, PTGR2, PCSK6, SERPINA11, GEMIN7, ZNF571, HARBI1, RASL11A, NOTCH3, FNTA, GALNT4, ABCG1, SMARCD3, PPP2R1A, UQCRC2
